Paper: PMC8663557
Source: Rummagene, which extracts columns of genes from supplementary tables. Genes are given as human symbols even where the study used another organism, and not in the table's order.

Column: jciinsight-6-153586-s185.xlsx-Supp_Table_2-Supplemental_Table_2_Genes_upregulated_in_TBI_and_ABM_groups_by_likelihood_ratio_test_implemented_in_DESeq2
Caption: Supplemental tables 1-13
Genes (128): ABCC3 ADA2 ADAMTS15 ADAP2 AOAH AQP3 ARHGAP22 ARRB2 BMF C1QB C1orf162 C2 CCR1 CD163 CD300A CD4 CD48 CD53 CDKN1A CHI3L2 CHST15 COL11A1 CTSS CXCL16 CXCR4 CYP19A1 DLG4 DOCK2 DPEP2 FCER1G FCGBP FCGR2A FCHO1 FERMT3 FEZF2 FGD3 FGR FPR3 GLB1 GMIP GPSM3 H1-5 H2AC16 H2BC17 H2BC9 H3C14 H3C2 H3C8 HAVCR2 HCK HCLS1 HLA-DMB HLA-DPA1 HLA-DRA HSD17B14 HTR7 IL10RA IL2RG IRF5 IRF8 ITGAM KCNAB2 KCNMA1 KCNN4 KYNU LAT2 LGMN LILRB4 LST1 LY86 MICAL2 MS4A4A MS4A6A MS4A7 MYD88 MYO1F NCF2 NCKAP1L NCS1 NFAM1 NFKBIE NLRP3 NPL OSBPL3 PARVG PIK3R5 PIK3R6 PILRA PLCB2 PLEKHO1 POPDC3 POU2F2 PRKCB PSD4 PTAFR PTPRE RGS1 RGS10 RNASE6 RPS6KA1 SASH3 SERINC2 SIGLEC9 SLAMF8 SLC16A5 SLC29A3 SLC6A12 SLC7A7 SLCO2B1 SPI1 SPINT1 STMN2 STXBP2 SYK TBC1D2 TBXAS1 TET3 TFCP2L1 THEMIS2 TIPE2 TLR2 TLR7 TTYH3 UGT1A7 VAMP8 VSIG4 WAS WDFY4

Column: jciinsight-6-153586-s185.xlsx-Supp_Table_7-Supplementary_Table_7_Ranking_of_top_green_module_genes_by_QuSAGE_comparing_RT_to_non-RT_subjects
Caption: Supplemental tables 1-13
Genes (111): ABCC3 ACP5 ADA2 ADAMTS15 AIF1 ALCAM AQP3 ARRB2 C1QB C1QC C1orf162 C2 C3AR1 C5AR1 CCL18 CCL3 CCR1 CD163 CD180 CD300A CD300LB CD52 CD53 CD68 CD84 CD86 CDKN1A CHI3L1 CHIT1 CTSS CXCL16 DCSTAMP DHRS9 DNASE2B DOCK2 EGR2 FCER1G FCGBP FCGR2A FCGR3A FCMR FERMT3 FGR FPR3 GDF15 GLIPR1 H1-5 H3C14 H3C2 HCK HCST HK3 IFI30 IL1RN IRF5 IRF8 ITGAM ITGAX ITGB2 KCNAB2 KCNN4 KYNU LCP1 LILRB4 LYZ MATK MMP9 MS4A4A MS4A6A MS4A7 MSR1 MYO1F NCEH1 NCF2 NCKAP1L NPL PARVG PIK3AP1 PIK3R5 PILRA PLEK POPDC3 PRG4 PTPRE RAC2 RGS1 RGS10 RNASE6 RPS6KA1 SASH3 SDS SERINC2 SIGLEC9 SLAMF8 SLC6A12 SLCO2B1 SPI1 SPINT1 SPP1 ST14 SYK TFCP2L1 THEMIS2 TLR2 TM4SF19 TNFRSF11A TREM2 TTYH3 TYROBP VAMP8 VSIG4

Column: jciinsight-6-153586-s185.xlsx-Supp_Table_10-Unnamed_6
Caption: Supplemental tables 1-13
Genes (431): ABRACL ACP5 ACTB ACTG1 ACTR3 AIF1 ALCAM ALDOA ANAPC11 ANXA11 ANXA2 ANXA5 AP2S1 AP3S1 APLP2 APOC1 ARF1 ARHGDIB ARLN ARPC1B ARPC2 ARPC3 ARPC4 ARPC5 ASAH1 ATOX1 ATP1B1 ATP5F1A ATP5F1B ATP5F1D ATP5F1E ATP5IF1 ATP5MC3 ATP5ME ATP5MF ATP5MJ ATP5MK ATP5PF ATP5PO ATP6AP1 ATP6AP2 ATP6V0B ATP6V0D1 ATP6V0E1 ATP6V1E1 ATP6V1F ATP6V1G1 BBLN BCAP31 BLOC1S1 BLVRB BRI3 BSG BTG1 C19orf53 C1QA C1QC C1orf162 CALM1 CALM2 CALM3 CALR CANX CAPG CAPZB CCDC88A CCL2 CCL3 CD14 CD164 CD36 CD52 CD59 CD63 CD68 CD74 CD81 CD9 CD99 CDC42 CFD CFL1 CHCHD2 CHI3L1 CHIT1 CHMP2A CIAO2A CIB1 CLIC1 COPE COTL1 COX14 COX4I1 COX5A COX5B COX6A1 COX6B1 COX6C COX7A2 COX7B COX8A COXFA4 CST3 CSTB CTSB CTSD CTSH CTSL CTSS CTSZ CUTA CXCL16 CXCL2 CXCL3 CXCL8 CYB5A CYCS CYP27A1 CYRIB CYSTM1 DBI DDX21 DYNLRB1 EDF1 EEF1A1 EIF1 EIF3K EIF4E EIF4G2 EIF5A ELOB ELOC EMILIN2 ENO1 EPB41L2 EREG ERP29 EVL FABP4 FABP5 FBP1 FCER1G FCGBP FCGRT FERMT3 FIS1 FKBP1A FKBP2 FKBP8 FLNA FOLR2 FOS FTH1 FTL FUOM FXYD5 G0S2 GADD45B GAPDH GCHFR GLIPR2 GLRX GM2A GNAS GNG5 GPNMB GPR34 GPSM3 GPX1 GPX4 GRN GSN GSTK1 GSTO1 GSTP1 GUK1 GUSB H2AJ H3-3B HCST HINT1 HLA-A HLA-B HLA-C HLA-DMB HLA-DPA1 HLA-DPB1 HLA-DQB1 HLA-DRA HLA-DRB1 HLA-E HM13 HMGN1 HNRNPA1 HNRNPA3 HNRNPC HNRNPDL HSP90AB1 HSP90B1 HSPA5 IER3 IGSF6 IL1RN ITGAX ITGB1 ITGB1BP1 ITGB2 ITM2B KIAA0930 KLF6 LAMP1 LAMTOR1 LAMTOR2 LAMTOR4 LAMTOR5 LAPTM5 LCP1 LDHA LGALS1 LGALS3 LGALS9 LIMS1 LIPA LITAF LPL LRP1 LRPAP1 LSP1 LY6E LY86 LYZ MACROH2A1 MFSD12 MGLL MGST3 MICOS10 MMP19 MMP9 MNDA MPC2 MRC1 MRPL51 MRPL57 MS4A4A MS4A6A MSR1 MT-ATP6 MT-CO1 MT-CO2 MT-CO3 MT-CYB MT-ND2 MT-ND3 MT-ND4 MT-ND4L MT1G MTDH MYDGF MYL12A MYL6 NABP1 NACA NAMPT NDUFA13 NDUFB10 NDUFB2 NDUFB7 NDUFB8 NDUFB9 NDUFS5 NDUFS6 NDUFS7 NDUFS8 NEDD8 NFKBIA NOP10 NPC2 NPL NPM1 OAZ1 OST4 OSTC OTOA P4HB PARK7 PCBD1 PDIA6 PEBP1 PFN1 PGAM1 PGK1 PHLDA1 PKM PLA2G7 PLD3 PLEK PNRC1 POLR2L POMP PPDPF PPIA PPIB PPP1CA PPP1CB PRDX1 PRDX5 PRDX6 PRELID1 PSMA1 PSMA4 PSMA7 PSMB6 PTMA PTPRE PYCARD RAB13 RAB1A RAB5C RAC1 RAC2 RACK1 RAN RBM3 RBX1 REEP5 RGCC RHEB RHOC RNASE1 RNF7 RNH1 RPL10 RPL13 RPL13A RPL21 RPL26 RPL28 RPL34 RPL39 RPL7 RPL7A RPL8 RPLP0 RPS10 RPS15A RPS19 RPS19BP1 RPS2 RPS21 RPS27 RPS27A RPS27L RTN4 S100A11 S100A6 S100A9 SAT1 SCARB2 SDC2 SDF2L1 SDS SEC61B SEC61G SELENOH SELENOP SELENOW SERF2 SERP1 SH3BGRL SH3BGRL3 SKP1 SLC25A3 SLC25A5 SLC25A6 SNRPD2 SNRPE SNRPG SNU13 SNX10 SNX3 SOD1 SPARC SPCS2 SPP1 SRGN SRSF3 SSR2 SSR3 SSR4 ST13 SUB1 TALDO1 TIMM13 TIMM8B TIMP1 TIMP2 TIMP3 TM4SF19 TMBIM6 TMED10 TMED2 TMEM14C TMSB10 TMSB4X TPI1 TPM3 TPM4 TPT1 TRAPPC1 TREM2 TSC22D1 TSPO TUBA1B TUBB TXN TYROBP UBA52 UCP2 UQCR11 UQCRH UQCRQ VAMP8 VAT1 VDAC1 VPS28 WDR1 YBX1 YWHAE YWHAQ YWHAZ ZFP36

Column: jciinsight-6-153586-s185.xlsx-Supp_Table_12-Supplementary_Table_12_Upregulation_of_Tyrobp_pathway_genes_in_patients_with_muscle_insulin_resistance_in_DioGenes_study; jciinsight-6-153586-s185.xlsx-Supp_Table_12-Unnamed_1
Caption: Supplemental tables 1-13
Genes (11): ADAP2 C1QC ITGB2 MS4A4A NCKAP1L NLRP3 PLEK RGS1 SPP1 TREM2 TYROBP

Column: jciinsight-6-153586-s185.xlsx-Supp_Table_13-Supplemental_Table_13_Associations_between_Tyrobp_network_gene_expression_and_clinical_phenotypes_in_the_METSIM_study
Caption: Supplemental tables 1-13
Genes (23): ADAP2 C1QC CD4 CD84 CXCL6 HCLS1 IL10RA ITGAM ITGAX ITGB2 MS4A4A NCF2 NCKAP1L NLRP3 PLEK RGS1 RNASE6 RPS6KA1 SLC7A7 SPP1 SYK TREM2 TYROBP
